Source: Rummagene, which extracts columns of genes from supplementary tables. Genes are given as human symbols even where the study used another organism, and not in the table's order.

Genes (13): MICU1, NUCB2, TARP, SLC19A1, SYNE1, AQR, TET1, PIGL, CDK19, PAFAH1B1, ADK, LARP4, UPF2
Column: 12894_2016_Article_180.nxml--Gene_Name
Caption: In gene-based association tests, 25 and **1**  Genes significant in meta-analysis and identified in CNV-based association testsCNVR(hg19)BBS5, KLHL41CDK19SYNE1TARPaTONSL-AS1, TONSLaUPF2aTET1MICU1ADKNUCB2aLARP4AQRPIGLPAFAH1B1SLC19A1FOLH1B

Genes (32): ATAD5, TARP, LARP4, USP34, CCAR1, UPF2, SLC19A1, DOK6, NSRP1, RUFY2, SLC25A16, TET1, PIGL, BBS5, SMIM14, CDK19, RAD52, AQR, NUCB2, ZNF506, BAZ1A, TTBK2, KLHL41, ADK, TONSL, EEF1A1, MICU1, SRP54, MAPK8IP3, DNA2, SYNE1, TEFM
Column: 12894_2016_180_MOESM2_ESM.docx-0-Unnamed_0

Genes (202): DONSON, TMPRSS15, KRTAP22-2, DIP2A, KRTAP10-9, S100B, EVA1C, KRTAP21-1, POFUT2, ITGB2, EPCIP, BRWD1, CHODL, TIAM1, DNAJC28, KRTAP19-6, SLC5A3, C2CD2, PRMT2, TFF1, ERG, CLDN14, OR4S2, RSPH1, SAMSN1, NRIP1, IFNAR1, CBS, KRTAP12-1, KCNJ6, SPATC1L, ETS2, ZBTB21, GALM, KRTAP19-3, TMPRSS3, KRTAP12-3, PRDM15, GET1, KRTAP10-1, LTN1, KRTAP10-3, CHAF1B, CYYR1, COL6A2, SON, ADAMTS5, C21orf58, RWDD2B, CLDN8, KRTAP20-2, KCNJ15, MCM3AP, KRTAP27-1, LSS, KRTAP21-2, TFF2, PCP4, IFNGR2, CLIC6, KRTAP6-2, ABCG1, SLC37A1, ATP5PF, CBR1, KRTAP8-1, SYNJ1, ICOSLG, KRTAP19-7, ADAMTS1, KRTAP10-8, KRTAP10-11, KRTAP15-1, ERVH48-1, KRTAP19-1, TMPRSS2, CFAP298, IFNAR2, LCA5L, KRTAP20-1, CRYAA, SLC19A1, WDR4, PDXK, PKNOX1, SETD4, KRTAP20-4, PCNT, OLIG1, RRP1, UMODL1, HSF2BP, AGPAT3, KRTAP12-4, KRTAP11-1, KRTAP6-1, COL6A1, PAXBP1, HUNK, DOP1B, HLCS, KRTAP12-2, VPS26C, URB1, RUNX1, GART, AIRE, SLX9, TSPEAR, TCP10L, MRAP, ITSN1, BTG3, CCT8, BACH1, UBASH3A, SIM2, U2AF1, RRP1B, ADARB1, MX1, DSCAM, CXADR, PSMG1, PDE9A, KRTAP22-1, FAM3B, B3GALT5, KRTAP20-3, GABPA, PWP2, KRTAP10-10, KRTAP10-12, MIS18A, KRTAP25-1, MORC3, KRTAP6-3, USP25, TRPM2, RIPK4, FTCD, KRTAP19-4, MRPL39, LRRC3, KRTAP10-5, KRTAP13-1, SOD1, NDUFV3, C21orf91, GATD3, MAP3K7CL, KRTAP13-4, PTTG1IP, PFKL, CRYZL1, BACE2, SH3BGR, PCBP3, KRTAP24-1, MRPS6, KRTAP13-2, CBR3, IL10RB, CFAP410, DNMT3L, KRTAP21-3, DYRK1A, SUMO3, SCAF4, TMEM50B, JAM2, KRTAP7-1, PIGP, RIPPLY3, OLIG2, KRTAP13-3, KRTAP10-6, KRTAP19-8, YBEY, KRTAP10-2, APP, KRTAP26-1, MX2, KRTAP10-4, KRTAP19-2, USP16, CSTB, TRAPPC10, KRTAP23-1, KRTAP19-5, UBE2G2, RBM11, ATP5PO, HMGN1, TFF3, GRIK1, CLDN17, HSPA13, HEMK2, IGSF5, KRTAP10-7, TTC3
Column: 12894_2016_180_MOESM2_ESM.docx-0-Unnamed_5

Genes (21): PICALM, SLC30A9, STXBP5, CFAP36, PARP8, TMEM65, WNK1, NUCB2, ADK, TMEM33, CYP7B1, ACAP2, ZNF506, BBS5, UBR1, PPP1R9A, USP34, ATRNL1, NSRP1, KLHL41, TTBK2
Column: 12894_2016_180_MOESM1_ESM.docx-0-Deletion

Genes (18): SSTR4, DIP2A, WDR4, MATN4, PCNT, C1QTNF8, ADAMTS1, DDX11, IRX1, UPF3A, TRPM6, DNMT3A, CBS, RBPJL, PDE9A, HCN2, CHAMP1, PRMT2
Column: 12894_2016_180_MOESM1_ESM.docx-0-Deletion_3

Genes (240): KRTAP6-3, KRTAP7-1, RIPK4, KRTAP19-8, KRTAP19-7, C21orf58, TSPEAR, COL6A2, KRTAP10-3, B3GALT5, LY6E, KRTAP22-1, KRTAP25-1, KRTAP6-1, CBR1, KRTAP12-3, UBE2G2, OLIG2, DOP1B, DNMT3L, DIP2A, KRTAP10-2, KRTAP12-2, BRWD1, PDE9A, KCNJ6, IL10RB, GART, UBASH3A, CBR3, IFNAR2, UQCC4, CRYAA, CYYR1, KRTAP20-2, LTN1, CLCN7, ATP5PO, SSTR5, KRTAP21-1, HUNK, SPATC1L, KRTAP27-1, TRPM2, PAXBP1, KRTAP10-6, SCAF4, PIGP, VPS26C, MCM3AP, TMPRSS2, HSPA13, URB1, LRRC3, TCP10L, NDUFV3, USP16, NCAM2, CHAMP1, ATP5PF, DSCAM, CLDN17, RSPH1, KRTAP19-6, POLR2E, KRTAP20-4, SLC19A1, KRTAP20-1, POTED, SOD1, KRTAP10-5, APP, DONSON, CXADR, GABPA, IFNAR1, KRTAP10-1, SON, CLIC6, TMPRSS3, ADSS1, CRYZL1, PCP4, POFUT2, PCBP3, ADARB1, SBNO2, ACSF3, NR5A1, CLDN8, UMODL1, RRP1, KRTAP10-9, PFKL, DNMT3A, SLX9, KRTAP23-1, PCNT, KRTAP13-3, KRTAP19-4, INF2, ZBTB21, KRTAP10-8, ERVH48-1, WDR4, BACE2, ADGRD2, IRX1, ADAMTS5, LCA5L, U2AF1, MAP3K7CL, FAM3B, LSS, MIS18A, KRTAP13-2, CFAP410, SLC5A3, BTG3, KRTAP21-3, POLRMT, SIM2, TFF3, USP25, KRTAP21-2, UPF3A, RRP1B, UNKL, KRTAP6-2, KRTAP10-10, SETD4, IFNGR2, KRTAP15-1, PDXK, TRPM6, AIRE, ETS2, PRMT2, SYNJ1, GET1, TRAPPC10, MX2, EPCIP, HMGN1, MORC3, PRDM15, KCNJ15, PLEC, SUMO3, DYRK1A, YBEY, LIPI, SSTR4, IGSF5, CCDC154, COL6A1, KRTAP8-1, KRTAP26-1, KRTAP19-1, ERG, KRTAP22-2, HSF2BP, CSMD1, COL18A1, KRTAP19-5, ABCG1, MRPS6, PWP2, AGPAT3, BACH1, ARHGAP45, GATD3, KLC3, CLDN14, ITSN1, C21orf91, CDH15, RUNX1, TMEM50B, PKNOX1, PSMG1, DNAJC28, KRTAP10-11, CBS, MKNK2, MRAP, RIPPLY3, MATN4, KRTAP24-1, KRTAP13-4, C1QTNF8, KRTAP19-3, TMPRSS15, SH3BGR, CACNA1H, IQSEC3, RWDD2B, KRTAP19-2, KRTAP11-1, CHAF1B, C2CD2, FTCD, HLCS, HCN2, LONP1, CSTB, CHODL, HEMK2, CCT8, ICOSLG, RBPJL, KRTAP10-12, KRTAP12-4, KRTAP20-3, CFAP298, BICRA, MRPL39, ITGB2, TFF2, EVA1C, KRTAP13-1, KRTAP10-7, ADAMTS1, GRIK1, OLIG1, TIAM1, DDX11, NRIP1, SAMSN1, RBM11, TFF1, PTTG1IP, GPX4, KRTAP10-4, MX1, KRTAP12-1, JAM2, S100B, SLC37A1, TTC3
Column: 12894_2016_180_MOESM1_ESM.docx-0-Deletion_4; 12894_2016_180_MOESM1_ESM.docx-0-Duplication

Genes (79): POLE2, DDX43, STK32C, LIAS, DNA2, ATAD5, TARP, PPM1D, HFE, SEC24A, METTL27, PTPRN2, IDE, ITFG1, PTK7, SRMS, ASL, ZNF85, TMEM270, NOP58, EAPP, SYNE1, USP34, HLA-G, SMIM14, ZNF501, PIGL, STXBP5L, NEMF, SNX6, PAFAH1B1, EYA3, USP37, TET1, CRCP, ALDH9A1, BAZ1A, AQR, ZNF430, LARP4, TRPM7, CGAS, SLC30A6, MICU1, UGDH, SPAST, FAM186A, TONSL, UPF2, ZNF143, SRP54, RAD52, CCAR1, TFCP2, BMPR2, TATDN3, KIF21B, ZNF714, PTK6, BAZ1B, SLC19A1, PDS5A, DPY19L4, CYP20A1, PSMA6, AXDND1, SLC25A16, FNDC11, TAOK1, MAPK8IP3, ZFP14, RUFY2, DPYSL4, HNRNPH3, KLB, TEFM, NUP210L, TMEM116, CCDC88A
Column: 12894_2016_180_MOESM1_ESM.docx-0-Deletion_1

Genes (139): LCN12, PLEC, AURKAIP1, PTK6, MICALL2, NAPRT, RXRA, OR4P4, OR4C11, RAB40C, POLR2L, WDR90, SSNA1, LCN10, TIGD5, LCN8, ARHGEF16, METTL26, FUT7, KLF16, ENTPD2, EGFL7, HCN2, RABL6, JMJD8, ANTKMT, INTS11, MAMDC4, LCN15, CIAO3, PTGDS, RPUSD1, WDR24, GALNS, CCDC78, LRP1B, SCNN1D, DVL1, C2CD5, HELZ2, NME3, DIPK1B, KCNQ2, WFIKKN1, ZNF285, GKAP1, BSG, CPTP, MEGF6, ANAPC2, NECAB2, CAPN15, TAS1R3, GPSM1, STK11, ANKRD30B, REXO1, EEF1D, NPDC1, AJM1, CHID1, EME2, CACNA1H, TUBGCP2, AGPAT2, TPSD1, CRACR2B, INTS1, PHPT1, CD151, ATP5F1D, MIDN, LCN6, RHBDL1, CLIC3, SRMS, BRF1, CARD9, B3GALT6, BTBD6, SPSB3, STEAP1B, C1QTNF9B, SYT1, PPDPF, RAB11FIP5, CHTF18, EMB, GALM, C1QTNF12, TPRN, HLA-DRB5, PAXX, CDT1, APRT, METRN, ABCA2, SDF4, EDF1, PIGQ, RHOT2, MTMR3, PYCR3, NUDT14, PRR35, OR4S2, ACAP3, FNDC11, PUSL1, MCRIP2, LCNL1, ZNF112, IGFALS, MIPEP, FBXL16, SAPCD2, GMEB2, PSPC1, ZNF441, CBARP, CADM2, ADAM8, MAPK8IP3, ADGRA1, EXD3, STUB1, HLA-DRB1, MXRA8, NUBP2, GPC5, HAGHL, NHLRC4, DNLZ, SIGIRR, GRM5, UAP1L1, TNFRSF18, MRPS34, UBE2J2
Column: 12894_2016_180_MOESM1_ESM.docx-0-Duplication_1

Paper: PMC5073740
